Paper: PMC4134011
Gene lists read by software from the paper's tables and supplementary files (Rummagene). Names were converted to human gene symbols, whatever the organism studied; row order is not kept.

Column: v1.xml-Table_1-Gene
Genes (13): CCR4 CX3CL1 GFAP GAPDH CCR9 OPRM1 CCL25 CCL17 OPRK1 IL10 TLR4 CX3CR1 CCL4
